Paper: PMC9740605
Gene lists read by software from the paper's tables and supplementary files (Rummagene). Names were converted to human gene symbols, whatever the organism studied; row order is not kept.

Column: ijms-23-15226.nxml--Target
Caption: a role in HF, according to the repository-derived data included in the RBGD list (**Table 3**)  Clustered miRNA targets detected in the STRING-generated heart failure databaseESR1BDNFMFN2DMDROCK2MAPK8GNB1ROCK1IGF1RSMARCA4NOTCH1PDE3A
Genes (12): BDNF, DMD, ESR1, GNB1, IGF1R, MAPK8, MFN2, NOTCH1, PDE3A, ROCK1, ROCK2, SMARCA4
